Paper: PMC8519060 (part 2 of 2)
Gene lists read by software from the paper's tables and supplementary files (Rummagene). Names were converted to human gene symbols, whatever the organism studied; row order is not kept.

Column: ALZ-17-1509-s001.xlsx-STable15-Unnamed_4
Caption: sample quality control (QC) (see Methods), WGS data from 2247 individuals (NIMH n = **1**)  Supplementary information  Click here for additional data file
Genes (781): ABCB1, ABHD4, ABHD6, ABI3BP, ABLIM2, ACAT1, ACCS, ACO1, ACOXL, ACTL7B, ACTRT2, ACVR2A, ADAMTS16, ADAMTS20, ADAMTS5, ADAMTSL1, ADGB, ADGRB1, ADGRB3, ADGRG6, ADGRL3, AGA, AGBL1, AGBL4, AGL, AGPAT4, AGTPBP1, AKAP1, AKAP6, AKR1E2, ALDH1A2, ALMS1, AMBN, ANK3, ANKRD50, ANKRD6, ANKS1B, APBA2, APC, APOBEC3A, ARHGAP12, ARHGAP18, ARHGAP26, ARHGEF28, ARID1B, ARL4A, ARL4C, ARL8B, ARPP21, ART5, ATP10B, ATP23, ATP2B1, ATP6V1G3, ATR, ATXN1, B3GAT1, B4GAT1, BAAT, BACH2, BCKDHB, BCL11A, BICC1, BICDL1, BMP2, BMP3, BMS1, BPIFB1, BRK1, BTBD7, BUB1, BUD13, C14orf132, C19orf47, C1orf53, C2CD3, C4orf33, C4orf50, C6, CA5A, CA8, CAAP1, CACNA1B, CACNA2D1, CACNA2D3, CACNA2D4, CADM1, CADM2, CADPS2, CAST, CBLB, CCDC138, CCDC14, CCDC170, CCDC175, CCDC179, CCDC74B, CCDC85A, CCR3, CCSER1, CD200R1, CD247, CD55, CD6, CDC20B, CDC73, CDH20, CDH9, CECR2, CELF2, CENPW, CEP192, CEP72, CETN3, CFAP299, CFAP58, CFAP61, CGGBP1, CH25H, CHORDC1, CHST11, CIDEA, CIROZ, CITED2, CLASP2, CLEC16A, CLINT1, CLSTN2, CMPK2, CMTR1, CNGA1, CNNM1, CNTN4, CNTN5, COBL, COL11A1, COL12A1, COL19A1, COL8A1, CORO1C, CPAMD8, CPNE4, CPQ, CPXM2, CRACD, CRIM1, CRY2, CSMD1, CSMD3, CSNK2A2IP, CST3, CTDSPL2, CTNNA2, CWC27, CYCS, CYP26A1, CYP26B1, CYP4F2, CYRIB, DAB1, DCC, DCDC1, DCDC2C, DCHS2, DEFB113, DEPTOR, DFFB, DGKB, DGKH, DHRS2, DHX15, DHX29, DHX35, DIP2C, DIPK2A, DIRAS2, DIS3L, DLL1, DMAC1, DMRT3, DNAJC12, DNHD1, DNPEP, DOK5, DPP10, DPP6, DPYD, DPYSL4, DTHD1, DTWD2, DYNC2I1, DYSF, EBF2, EDEM1, EEPD1, EFCAB5, EFCAB6, EFNB2, EFR3A, EGLN3, EHMT1, EIF3M, ELAC2, ELAVL2, ENOX1, EPHA3, EPHA4, EPHA6, EPHA7, EPS8L3, ERBB4, ERICH6B, ESRRG, ESYT3, ETAA1, ETS2, ETV1, EXOC4, EXOC5, EXT2, EYS, FADS2, FAM167A, FAM170A, FAS, FAT3, FBXO41, FBXO8, FCGR2A, FERD3L, FGF20, FGFBP1, FGFR1OP2, FHL2, FIBIN, FLRT2, FNDC3B, FOLH1, FOXA1, FOXG1, FOXK1, FOXP2, FRAS1, FRMD3, FRYL, FSTL5, FTMT, FXYD2, FZD1, GABRB2, GADD45G, GALNT16, GALNT3, GALNTL5, GAS1, GBE1, GBP5, GCNT2, GET3, GET4, GFM1, GFRA2, GJB7, GLI3, GLUL, GLYAT, GMNC, GOLM1, GOT2, GPAT3, GPATCH2, GPC1, GPC6, GPR180, GRIA1, GRIK2, GUCY1A2, GXYLT1, H6PD, HACE1, HAND2, HAO1, HAPSTR1, HGF, HHIPL2, HPS6, HS3ST3B1, HS6ST1, HSPB8, HTR1B, HTR1E, HTR1F, HTR2A, HTRA1, HYCC1, ID2, IFT122, IFTAP, IGFBP7, IGSF10, IGSF11, IGSF21, IL12B, IL12RB1, IL34, IL7, ILF3, IMPG1, INSIG2, IRAG1, IRAK1BP1, IRX1, ITGB3, IYD, JAK1, JCHAIN, JDP2, KALRN, KANK1, KAZALD1, KBTBD8, KCNC2, KCNH1, KCNH8, KCNJ3, KCNJ5, KCNK9, KCNMB2, KCNN2, KCNQ5, KCNT2, KDM5B, KIAA0040, KIF1C, KIF26B, KIF27, KIF2A, KIF2B, KLHL31, KNSTRN, KPNA3, KREMEN1, KRT14, KSR2, LAMA2, LAPTM5, LCLAT1, LEKR1, LHX9, LIG4, LILRB4, LIN52, LINC02210-CRHR1, LLGL1, LMOD1, LPCAT1, LPIN3, LRATD1, LRFN5, LRMDA, LRP1B, LRRC32, LRRC42, LRRC4C, LRRC75A, LRRIQ1, LRRIQ3, LRRK2, LRRTM4, LSAMP, MACROH2A1, MAGI2, MAGI3, MALRD1, MAN2A1, MANEA, MAP3K12, MAP3K7, MAPK10, MAPK4, MAPT, MASP2, MAST4, MBD2, MC4R, MCPH1, MCU, MED13L, MEF2C, METTL4, MFSD1, MGAT4C, MGMT, MICAL3, MIPEP, MIPOL1, MIS18BP1, MLF1, MMAB, MND1, MOXD1, MPHOSPH8, MROH2B, MRPS9, MS4A3, MS4A4A, MSH2, MTHFD1L, MTUS2, MYC, MYL1, MYO3B, MYRF, MYT1L, NAA11, NAA16, NAA35, NACC2, NALCN, NANOGP8, NAPB, NAT2, NBEAL1, NCAM2, NCOA1, NCOR2, NDN, NDUFA10, NECTIN1, NEDD1, NEK11, NFATC1, NFATC4, NFIB, NID1, NLGN1, NLRP8, NOBOX, NOCT, NOS1AP, NOX4, NPAS3, NPHP4, NPR3, NPY, NR1D2, NR2F2, NRG3, NRSN1, NRXN3, NSMF, NSUN3, NSUN6, NTM, NTNG1, NTRK2, NUBPL, NUP35, NXNL2, NXPE4, OAT, OLFM3, OLFM4, OPRK1, OR10H4, OR4A47, OR4C45, OR4C46, OR4K13, OR4S1, OR56A3, OR5A2, OR5AN1, OR6N1, OR6P1, OTOS, OTUD1, OXSM, PAPOLA, PAPOLG, PAX3, PBX1, PCBP1, PCDH15, PCDH17, PCDH18, PCDH7, PCDH9, PCGF5, PCSK5, PDCD6IP, PDE1C, PDLIM3, PDZRN3, PEX26, PHTF2, PI15, PICALM, PIEZO1, PKP2, PLCB1, PLCE1, PLCXD2, PLEKHA5, PLEKHB1, PLOD1, PNPLA7, POFUT1, POLR2M, POM121L12, POMGNT2, POT1, POU3F3, POU5F1B, PPARGC1A, PPIAL4G, PPIP5K1, PPM1L, PPP1R3A, PPP2R5A, PRDM5, PRDM9, PRKCB, PRKCH, PRKCQ, PRMT3, PROK2, PROX1, PRR12, PRR15, PRR5-ARHGAP8, PSAT1, PSG5, PSPC1, PTEN, PTH1R, PTPDC1, PTPN23, PTPRD, PTPRT, PVALB, PXK, PXYLP1, PYDC2, QTMAN, RAB38, RAB6C, RAD21L1, RAD51B, RALGAPA2, RANBP2, RAP1GAP, RAP2A, RAPGEF5, RASEF, RASGEF1B, RASGRP1, RASSF9, RBFOX1, RBM19, RBM39, REEP1, REG3G, RGMA, RGMB, RGPD4, RGS18, RGS3, RIPK4, RMI1, RNASE6, RND3, RNF144A, ROBO1, ROBO2, ROS1, RPH3A, RPN1, RPS24, RPS6KA2, RPS6KC1, RRM2, RSBN1, RSRC1, RTP3, RUNX3, RYK, S1PR1, SALL4, SAMD5, SAMHD1, SASH1, SAXO6, SCD5, SCFD1, SCN9A, SDC4, SEC14L1, SEC16B, SEC23A, SEL1L, SEMA6A, SEPTIN12, SEPTIN9, SERPINE2, SEZ6L, SF3A3, SFI1, SGCD, SGCG, SGCZ, SH2D4B, SH3BP4, SH3GLB2, SHH, SHISA9, SHLD1, SHLD2, SIAH3, SIGLEC1, SKAP1, SLC12A8, SLC34A2, SLC35E4, SLC37A2, SLC38A1, SLC4A4, SLC52A3, SLC6A15, SLC7A11, SLC8A3, SLC9C2, SLCO3A1, SLF2, SLIT2, SNRK, SNRPA1, SNX9, SOBP, SOCS3, SOD1, SORBS3, SORCS1, SOX11, SPDYE21, SPHKAP, SPIDR, SPINK8, SPIRE1, SPOCK3, SPRED1, SPSB1, SPTBN1, SPTSSB, SRPRB, SRRM4, ST6GAL2, ST7, STAC, STARD4, STC2, STK31, STK32B, STMN4, STOML1, STX11, STX3, STX7, STXBP6, SUGCT, SULT1C3, SYN3, SYNCRIP, SYNE1, SYNJ2, SYT10, SYT4, SYTL3, TAAR6, TAB2, TAF10, TAFA5, TBC1D22A, TBCK, TBX5, TCERG1L, TCF12, TDRD3, TENM2, TEX36, TEX48, TFAP2A, TFAP2D, THBS1, TIGD4, TIMM29, TIPARP, TIPE2, TLE1, TLE4, TMC2, TMEM108, TMEM131L, TMEM132C, TMEM150C, TMEM154, TMEM18, TMEM201, TMEM229B, TMPRSS15, TMPRSS4, TMTC2, TNFRSF21, TOM1L1, TP63, TPH2, TPK1, TRDN, TRHDE, TRIB1, TRIM42, TRIM48, TRPM7, TSN, TSPAN5, TSPYL5, TUBA3E, TUT7, TXNDC16, UBE3C, UCK2, UCP3, UNC5CL, UPK3A, UQCRFS1, USP24, USP25, USP29, USP35, UTP25, VCAM1, VEGFA, VLDLR, VPS53, VRK1, WDR53, WNK2, WWOX, XKR3, XPNPEP1, YES1, YJU2B, ZBED4, ZBTB12, ZBTB20, ZC2HC1A, ZC3H15, ZEB2, ZFAND5, ZFAT, ZFC3H1, ZHX3, ZMYM5, ZNF138, ZNF19, ZNF195, ZNF292, ZNF32, ZNF432, ZNF462, ZNF469, ZNF502, ZNF589, ZNF596, ZNF608, ZNF641, ZNF804A, ZNF98, ZPLD1, ZSWIM6, ZWINT

Column: ALZ-17-1509-s001.xlsx-STable15-Unnamed_10
Caption: sample quality control (QC) (see Methods), WGS data from 2247 individuals (NIMH n = **1**)  Supplementary information  Click here for additional data file
Genes (647): ABCB1, ABHD4, ABHD6, ABI3BP, ABLIM2, ACADL, ACAT1, ACCS, ACO1, ACTL7B, ACTRT2, ACVR2A, ADAMTS16, ADAMTS20, ADAMTS5, ADAMTSL1, ADGRB1, ADGRG6, ADGRL3, AEBP2, AGBL4, AGL, AGPAT4, AGTPBP1, AKR1E2, ALMS1, AMBN, ANK3, ANKRD50, APBA2, APC, APOBEC3A, ARHGAP12, ARHGAP18, ARHGAP26, ARID1B, ARL4A, ARL4C, ARL8B, ARPP21, ART5, ATP23, ATP2B1, ATP6V1G3, ATR, ATXN1, B3GALT2, B4GAT1, BACH2, BCKDHB, BDKRB2, BICC1, BICDL1, BMP2, BMP3, BPIFB1, BRK1, BUB1, C19orf47, C2, C2CD3, C3orf38, C4orf50, C6, CA5A, CA8, CAAP1, CACNA1B, CACNA2D1, CADM1, CADM2, CAPN13, CAST, CASZ1, CBY2, CCDC110, CCDC138, CCDC14, CCDC170, CCDC175, CCR3, CCSER1, CD200R1, CD247, CD55, CD6, CDC50B, CDCA2, CDCA7L, CDH20, CECR2, CELF2, CENPW, CEP192, CEP44, CEP72, CFAP299, CFAP58, CGGBP1, CH25H, CHST11, CIDEA, CITED2, CLASP2, CLINT1, CLSTN2, CMTR1, CNNM1, CNTN4, CNTN5, CNTNAP4, COBL, COL11A1, COL12A1, COL19A1, COL8A1, CORO1C, CPAMD8, CPNE4, CPQ, CPXM2, CRACD, CRIM1, CRY2, CSMD1, CSMD3, CST3, CTDP1, CTNNA2, CWC27, CYCS, CYP26A1, CYP26B1, DAB1, DCC, DCDC1, DCDC2C, DCHS2, DEFB113, DFFB, DGKB, DGKH, DHRS2, DHX29, DHX35, DIP2C, DIPK2A, DIS3L, DLL1, DMAC1, DMBT1, DMRT1, DMRT2, DNAJC12, DNHD1, DNPEP, DOK5, DPP10, DPP6, DPYSL4, DYNC2I1, DYSF, EDEM1, EEPD1, EFCAB5, EFCAB6, EFEMP1, EFR3A, EGLN3, EHMT1, EIF3M, ELAC2, ELAVL2, ENOX1, EPHA3, EPHA4, EPHA6, EPHA7, ERBB4, ERICH6B, ESRRG, ESYT3, ETS2, ETV1, EXOC4, EXT2, EYS, FADS2, FAM170A, FAT3, FBXO25, FBXO41, FCGR2A, FERD3L, FGF20, FGFBP1, FGFR1OP2, FIBIN, FNDC3B, FOLH1, FOXA1, FOXG1, FOXK1, FOXP2, FRAS1, FRMD3, FRYL, FSTL5, FTMT, FZD1, GABRB2, GADD45G, GALNT16, GALNT3, GALNTL5, GAS1, GBE1, GBGT1, GBP5, GCNT2, GET3, GFM1, GFRA2, GJB7, GLI3, GLRX3, GLYAT, GMNC, GOLM1, GOT2, GPAT3, GPATCH2, GPC1, GPC6, GPCPD1, GPR180, GRIA1, GSTM5, GUCY1A2, GXYLT1, H6PD, HACE1, HAO1, HAPSTR1, HGF, HHIPL2, HPS6, HS6ST1, HSPB8, HTR1B, HTR1E, HTR1F, HTR2A, HYCC1, ID2, IFT122, IGSF11, IGSF21, IL12B, IL12RB1, IL34, IL7, ILF3, IMPG1, IQCF3, IRAG1, IRAK1BP1, IRX1, ITGAV, IYD, JCHAIN, JDP2, KALRN, KANSL1, KAZALD1, KBTBD8, KCNC2, KCNH1, KCNJ3, KCNK9, KCNN2, KCNQ5, KCNT2, KDM5B, KIAA0040, KIF1C, KIF27, KIF2A, KIF2B, KIF3B, KIR3DL3, KLHL31, KLLN, KPNA3, KREMEN1, KRT14, LAMA2, LAPTM5, LEKR1, LHX9, LIG4, LIN52, LMBRD1, LMOD1, LRFN5, LRP1B, LRRC4C, LRRIQ1, LRRIQ3, LRRTM4, LRTM1, MACROH2A1, MAGI2, MAGI3, MALRD1, MAN2A1, MANEA, MAP3K12, MAP3K7, MAPK10, MAPK4, MAST4, MBD2, MC4R, MCPH1, MCU, MED13L, METTL4, MFSD1, MGAT4C, MGMT, MICAL3, MIPEP, MIPOL1, MIS18BP1, MLF1, MND1, MON1B, MPHOSPH8, MROH2B, MS4A4A, MTHFD1L, MTUS2, MUC19, MYO3B, MYT1L, NAA35, NAALADL2, NALCN, NANOGP8, NAPB, NAT2, NBEAL1, NCAM2, NCK2, NCOR2, NDUFA10, NECTIN1, NEDD1, NEK11, NFATC4, NID1, NLRP8, NOBOX, NOCT, NOS1AP, NOX4, NPAS3, NPBWR1, NPHP4, NPR3, NPY, NR1D2, NRG3, NRSN1, NRXN3, NSUN6, NTM, NTNG1, NTRK2, NUBPL, NUP35, NXNL2, NXPE4, OAT, OLFM3, OOSP2, OR10H4, OR4A47, OR4C12, OR4C46, OR4K13, OR4S1, OR56A3, OR6N1, OR6P1, OTOS, OTUD1, OXSM, PAPOLA, PAPOLG, PAX3, PBX1, PCDH15, PCDH17, PCDH18, PCDH7, PCGF5, PCSK1, PCSK5, PDGFRA, PDZRN3, PHTF2, PICALM, PIEZO1, PIK3CD, PKP2, PLCB1, PLCE1, PLEKHB1, PLOD1, PNPLA7, POLR2M, POM121L12, POMGNT2, POU3F3, PPARGC1A, PPIP5K1, PPM1L, PPP1R17, PPP1R3A, PPP2R5A, PRDM5, PRDM9, PRKCB, PRKCH, PRKCQ, PRMT3, PROX1, PRR12, PRR15, PSAT1, PSG5, PSPC1, PTBP2, PTGER2, PTH1R, PTPDC1, PTPRD, PTPRT, PXK, PXYLP1, PYDC2, QTMAN, RAB38, RAB6C, RAD21L1, RAD51B, RALGAPA2, RANBP2, RAP2A, RASEF, RASGEF1B, RASSF9, RBFOX1, RBM19, RBM27, RBMS3, REEP1, REG3G, RGCC, RGMA, RGMB, RMI1, RNASE6, RND3, ROBO1, ROBO2, ROS1, RPH3A, RPS6KA2, RPS6KC1, RRM2, RSBN1, RSRC1, RTP3, RUNX3, RYK, S1PR1, SALL4, SAMD5, SAMHD1, SASH1, SCFD1, SCLT1, SDC4, SEC14L1, SEC23A, SEL1L, SEMA6A, SEPTIN12, SEPTIN9, SERPINE2, SEZ6L, SF3A3, SFI1, SGCD, SGCG, SGCZ, SH2D4B, SH3BP4, SH3GLB2, SHH, SHLD2, SIAH3, SIGLEC1, SKAP1, SLC12A8, SLC34A2, SLC35E4, SLC37A2, SLC38A1, SLC4A4, SLC52A3, SLC6A15, SLC6A3, SLC8A3, SLCO3A1, SLF2, SLIT2, SNRK, SNX9, SOBP, SOCS1, SOCS3, SORBS3, SORCS1, SOX11, SPATS1, SPINK8, SPIRE1, SPOCK3, SPRED1, SPSB1, SPTBN1, SPTSSB, SRPRB, ST6GAL2, STAC, STC2, STK31, STK32B, STMN4, STOML1, STX7, STXBP6, SUGCT, SVIP, SYNCRIP, SYNE1, SYNJ2, SYT10, SYT4, SYTL3, TAAR6, TAB2, TAFA5, TBC1D22A, TBCK, TBX5, TCF12, TDRD3, TEX36, TEX48, TFAP2A, TFAP2D, THBS1, TIMM29, TIPARP, TIPE2, TLE1, TLE4, TLR4, TMC2, TMEM108, TMEM132C, TMEM150C, TMEM154, TMEM18, TMEM229B, TMPRSS4, TMTC2, TNFRSF21, TOM1L1, TP53AIP1, TPH2, TPK1, TRHDE, TRIB1, TRIM42, TRIM48, TRPM7, TSN, TSPAN5, TSPYL5, TUBA3E, TUT7, TXNDC16, UBAC1, UBE3C, UCK2, UPK3A, UQCRFS1, USP24, USP29, UTP25, VCAM1, VEGFA, VEPH1, VPS53, VRK1, WDR27, WDR53, WNK2, WWOX, XKR3, YES1, YJU2B, ZBED4, ZBTB20, ZC2HC1A, ZFAT, ZFC3H1, ZHX3, ZMYM5, ZNF138, ZNF195, ZNF292, ZNF432, ZNF462, ZNF469, ZNF618, ZNF641, ZNF804A, ZNF98, ZPLD1, ZWINT

Column: ALZ-17-1509-s001.xlsx-STable15-Unnamed_11
Caption: sample quality control (QC) (see Methods), WGS data from 2247 individuals (NIMH n = **1**)  Supplementary information  Click here for additional data file
Genes (337): ABCB1, ABHD4, ABHD6, ABI3BP, ACAT1, ACCS, ADAMTS20, ADAMTSL1, ADGRB1, ADGRL3, AEBP2, AGBL4, AGL, AGPAT4, AKR1E2, ALMS1, ANK3, APBA2, APC, APOBEC3A, ARHGAP18, ARHGAP26, ARPP21, ATR, ATXN1, BACH2, BICC1, BPIFB1, BRK1, BUB1, C19orf47, C2, C2CD3, C4orf50, C6, CA5A, CACNA1B, CACNA2D1, CADM1, CADM2, CAST, CCDC138, CCDC14, CCDC170, CCDC175, CCR3, CCSER1, CD200R1, CD247, CD55, CD6, CECR2, CELF2, CEP192, CFAP299, CFAP58, CHST11, CIDEA, CLASP2, CLSTN2, CMTR1, CNNM1, CNTN4, CNTN5, CNTNAP4, COL19A1, CORO1C, CPAMD8, CPNE4, CPQ, CPXM2, CRACD, CSMD1, CSMD3, CST3, CTNNA2, CWC27, DAB1, DCC, DCDC1, DEFB113, DFFB, DGKB, DGKH, DHX29, DMAC1, DNHD1, DNPEP, DPP10, DPYSL4, DYSF, EEPD1, EFCAB5, EFCAB6, EFR3A, EGLN3, EHMT1, ELAC2, ENOX1, EPHA3, EPHA6, ERBB4, ERICH6B, ESRRG, ESYT3, ETS2, EXOC4, EXT2, EYS, FADS2, FGFR1OP2, FNDC3B, FOXP2, FRAS1, FRMD3, FRYL, FSTL5, GABRB2, GALNT16, GALNT3, GALNTL5, GBE1, GBGT1, GCNT2, GET3, GJB7, GLYAT, GOLM1, GPR180, GRIA1, GSTM5, H6PD, HSPB8, HTR2A, IFT122, IGSF11, IGSF21, IL12RB1, IL34, ILF3, IQCF3, IRAG1, JCHAIN, JDP2, KALRN, KANSL1, KCNH1, KCNQ5, KCNT2, KDM5B, KIF1C, KIF27, KIR3DL3, KLHL31, KPNA3, KREMEN1, KRT14, LEKR1, LHX9, LIN52, LMOD1, LRRC4C, LRRIQ1, LRRTM4, MACROH2A1, MAGI2, MAGI3, MALRD1, MAP3K12, MAPK10, MAST4, MCPH1, MCU, MGAT4C, MICAL3, MIPEP, MIPOL1, MND1, MPHOSPH8, MROH2B, MS4A4A, MTHFD1L, MTUS2, MUC19, MYT1L, NAA35, NALCN, NAPB, NBEAL1, NDUFA10, NECTIN1, NEK11, NFATC4, NID1, NLRP8, NOX4, NPAS3, NPHP4, NPR3, NRXN3, NSUN6, NTM, NTNG1, NUBPL, NXPE4, OOSP2, OR56A3, OR6N1, OR6P1, PCDH15, PDGFRA, PDZRN3, PHTF2, PICALM, PIEZO1, PLCB1, PLCE1, PLEKHB1, PLOD1, PNPLA7, POLR2M, PPIP5K1, PPM1L, PPP1R3A, PPP2R5A, PRDM5, PRKCB, PRKCH, PRKCQ, PRMT3, PROX1, PRR12, PSPC1, PTH1R, PTPDC1, PTPRD, PTPRT, PXK, PXYLP1, QTMAN, RAD21L1, RAD51B, RALGAPA2, RANBP2, RAP2A, RASGEF1B, RBFOX1, RBM27, RBMS3, ROBO1, ROBO2, ROS1, RPH3A, RPS6KA2, RRM2, RSBN1, RSRC1, RYK, SAMD5, SCFD1, SEC14L1, SEC23A, SEPTIN12, SF3A3, SFI1, SGCD, SGCZ, SH2D4B, SHLD2, SIAH3, SIGLEC1, SKAP1, SLC12A8, SLC35E4, SLC38A1, SLC4A4, SLC8A3, SLCO3A1, SNX9, SORBS3, SORCS1, SPIRE1, SPOCK3, SPRED1, SPSB1, SPTBN1, SPTSSB, SRPRB, STAC, STK32B, STX7, SUGCT, SYNE1, SYNJ2, SYTL3, TAB2, TBCK, TCF12, TDRD3, TEX36, TEX48, TIPARP, TMC2, TMEM108, TMEM132C, TMEM150C, TMEM18, TMEM229B, TMPRSS4, TPH2, TRPM7, TUBA3E, TUT7, TXNDC16, UBE3C, UCK2, UTP25, VEGFA, VPS53, WDR27, WDR53, WNK2, WWOX, XKR3, YES1, YJU2B, ZBED4, ZBTB20, ZFC3H1, ZHX3, ZMYM5, ZNF138, ZNF292, ZNF432, ZNF641, ZNF98, ZPLD1

Column: ALZ-17-1509-s001.xlsx-STable24-Unnamed_1
Caption: sample quality control (QC) (see Methods), WGS data from 2247 individuals (NIMH n = **1**)  Supplementary information  Click here for additional data file
Genes (104): ADAM10, ADAMTS1, ADAMTS16, ADAMTS4, ADAMTSL1, ALMS1, AMBN, ANKS1B, APH1B, APOE, APOF, APP, BIN1, BLOC1S3, BUB1, C2CD3, CD247, CD33, CDC5L, CEP192, CLINT1, CLSTN2, CNTN1, CTNNA2, CTNNA3, CTNND1, CYBA, DGKB, DLL1, EGFR, EPHA1, EPHA3, EPHA4, EPHA7, ERBB4, FAT3, FBXW11, FERMT2, FNBP1L, FZD1, GAB2, GBP5, GNG7, GOLM1, GPC1, GPC5, GPC6, GRIA1, HLA-DOB, HLA-DRB1, INPP5B, JAK1, KAT8, KIF1C, KIF27, KIF2A, KIF2B, LAMC1, LCK, LRP12, LRP6, MAP3K7, MEF2A, MELTF, MICAL3, MS4A4A, MS4A6A, MSR1, NEDD1, NPHP4, NTRK2, PICALM, PIK3CD, PLCB1, PLCE1, PLCG2, PSMB1, PSMB9, RAD21L1, RANBP2, SCLT1, SDC4, SEL1L, SHH, SNX9, SORL1, SPIRE1, STC2, STMN4, SVIP, SYNE1, TCF7L1, TLE1, TLE4, TLR4, TREM2, TTBK2, UCK2, VAV2, WDR5, WWOX, YES1, ZNF274, ZWINT

Column: ALZ-17-1509-s001.xlsx-STable24-Unnamed_3
Caption: sample quality control (QC) (see Methods), WGS data from 2247 individuals (NIMH n = **1**)  Supplementary information  Click here for additional data file
Genes (104): ADAM10, ADAMTS1, ADAMTS16, ADAMTS4, AMBN, APC, APH1B, APOE, APP, BIN1, BMP2K, BMP4, BUB1, C2CD3, CASS4, CD247, CD2AP, CD33, CDC5L, CEP192, CLEC4A, CNTNAP2, CTNNA2, CTNND1, CYBA, DCC, DGKB, EDEM1, EGFR, ELAC2, EPHA1, EPHA3, EPHA4, EPHA7, ERBB4, FBXW11, FERMT2, FMN2, FNBP1L, GAB2, GBP5, GPC1, GPC6, GRIK2, HESX1, HLA-DRB1, INPP5B, JAK1, KANSL1, KIF1C, KIF27, KIF2A, KIF2B, LAMC1, LCK, LRP12, LRP6, MAP3K7, MARK4, MEF2A, MEF2D, MELTF, MS4A4A, MSR1, NEDD1, NGFR, NPHP4, NRCAM, NTRK2, PACSIN2, PAPOLA, PARP1, PDGFRA, PDZRN3, PICALM, PIK3CD, PLCB1, PLCE1, PRKCH, PSD2, PSMB1, RAB7A, RANBP2, RGS18, RNASE6, SCLT1, SDC4, SEC23A, SEMA6D, SHH, SNX9, SORL1, STC2, TCF7L1, THBS1, TLE1, TLR4, TREM2, TTBK2, UNC13C, VAV2, WDR5, YES1, ZWINT

Column: ALZ-17-1509-s001.xlsx-STable25-Unnamed_1
Caption: sample quality control (QC) (see Methods), WGS data from 2247 individuals (NIMH n = **1**)  Supplementary information  Click here for additional data file
Genes (69): ADGRB3, ADGRL3, APBA2, APC, APC2, B3GAT1, B4GAT1, BAALC, CADM2, CDH10, CDH20, CLASP2, CNTN1, CTNNA2, CTNNA3, DGKB, DPP6, DPYSL4, DSCAML1, DTNA, EEPD1, FADS2, FAT3, FBXW11, FMN2, FOXG1, FUT9, GABRB1, GRIA1, GRIK2, IQCJ-SCHIP1, IQCK, KLHL32, LHFPL3, LLGL1, LRRC4C, MAGI2, MAPK4, NALCN, NCAM2, NOVA2, NPAS3, NRCAM, NRG3, NRSN1, NTM, NTRK2, PCDH10, PCDH15, PCDH17, PLEKHB1, PNPLA8, POMGNT2, PPP2R2B, PSAT1, PSD2, QKI, QTMAN, RAP2A, RASGEF1C, RGMA, SCRG1, SMOC1, SNTG1, SPIRE1, STMN4, TCF12, WSCD1, ZHX3
